Source: Rummagene, which extracts columns of genes from supplementary tables. Genes are given as human symbols even where the study used another organism, and not in the table's order.

Genes (7): THY1, CXCR4, SOX2, NANOG, TUBB3, PAX6, KDR
Column: mmc2.pdf-1-Unnamed_0

Paper: PMC12475865
